Paper: PMC8648997
Gene lists read by software from the paper's tables and supplementary files (Rummagene). Names were converted to human gene symbols, whatever the organism studied; row order is not kept.

Column: v1.xml-Table_1-Ensemblgene_ID
Genes (28): GHR, COL2A1, TCL1A, TNXB, PHLPP2, COL4A6, FGF10, FGFR2, LAMA1, GNG7, SGK1, IL6R, VEGFD, GNG13, CHAD, CHRM2, CD19, COL6A5, RELN, FGF13, G6PC1, PPP2R2B, GNG8, PRKAA2, GNG3, PCK1, THBS4, CREB3L3

Column: v1.xml-Table_1-Gene_name
Genes (26): FGF10, CREB3L3, RELN, FGFR2, PHLPP2, LAMA1, TCL1A, PCK1, COL6A5, GHR, VEGFD, GNG3, FGF13, THBS4, CHAD, CD19, TNXB, IL6R, SGK1, GNG13, COL2A1, PPP2R2B, GNG8, GNG7, COL4A6, CHRM2
